Paper: PMC8167930 (part 3 of 4)
Source: Rummagene, which extracts columns of genes from supplementary tables. Genes are given as human symbols even where the study used another organism, and not in the table's order.

Column: mmc4.xlsx-Supp_Table_10_PDCL_SV-Unnamed_46
Caption: Supplementary Tables 8 to 14
Genes (1865): A1CF AAAS ABCA12 ABCA5 ABCA8 ABCA9 ABCB4 ABCB5 ABCC11 ABCC3 ABCC8 ABCC9 ABHD3 ABI1 ABLIM3 ACACA ACBD4 ACER1 ACER3 ACOXL ACSBG1 ACTN4 ACVR2A ACYP2 ADAM12 ADAM2 ADAM22 ADAM32 ADAMTS12 ADAMTS2 ADAMTS20 ADAMTS3 ADAMTS7 ADAMTSL1 ADARB1 ADARB2 ADCY9 ADCYAP1 ADGB ADGRB3 ADGRE1 ADGRE3 ADGRL2 ADGRL3 ADIPOR1 ADK AEBP2 AFAP1L1 AFF1 AFF3 AFG1L AGAP3 AGBL1 AGBL4 AGO2 AGO3 AGPAT1 AGR2 AGR3 AHNAK2 AHRR AKAP13 AKAP6 AKAP9 AKT3 ALDH1A1 ALDH1A2 ALDH3A2 ALK ALKBH5 ALMS1 AMN1 ANAPC10 ANAPC11 ANGPT4 ANK2 ANK3 ANKH ANKIB1 ANKRD11 ANKRD18A ANKRD27 ANKRD33B ANKRD36 ANKRD44 ANKRD45 ANKRD6 ANKS1B ANKUB1 ANLN ANO2 ANO3 ANO4 ANO5 ANXA4 ANXA6 AOPEP AP1M2 AP1S3 AP2A1 AP2B1 AP3D1 APBA1 APBA2 APOH APPBP2 AQR ARB2A ARF4 ARFGEF2 ARHGAP15 ARHGAP21 ARHGAP22 ARHGAP23 ARHGAP24 ARHGAP27 ARHGAP32 ARHGAP35 ARHGAP42 ARHGAP6 ARHGEF11 ARHGEF3 ARHGEF38 ARHGEF7 ARID1A ARID2 ARID3A ARID4B ARID5B ARIH1 ARL1 ARL10 ARL13B ARL5A ARL5B ARMC7 ARMH3 ARNT2 ARPP21 ARRB1 ARRDC4 ARSG ASAP2 ASCC1 ASIC2 ASPH ASPSCR1 ASRGL1 ASTN1 ASXL3 ATE1 ATF3 ATG10 ATN1 ATP13A4 ATP1B1 ATP1B2 ATP2A2 ATP2B2 ATP4B ATP8B1 ATP8B4 ATR ATRNL1 ATRX ATXN10 ATXN7 AUTS2 AXDND1 B4GALNT2 B4GALNT3 B4GALT1 B9D1 BAALC BABAM2 BAG3 BAGE4 BAHCC1 BAIAP2 BANP BARX2 BAZ1A BBS9 BBX BCAS3 BCAS4 BCAT1 BCL2L2-PABPN1 BCOR BEGAIN BEND6 BICC1 BICD1 BIN1 BIN3 BLK BLTP1 BMP6 BMP7 BMPER BMPR2 BNC2 BORCS5 BRCA1 BRCA2 BRD1 BRI3 BRIP1 BRME1 BTBD1 BTBD8 BTBD9 BTRC BUB1 C10orf90 C16orf90 C1GALT1 C1RL C1orf52 C2CD2 C2CD3 C7 C8orf34 CA10 CA12 CA3 CABCOCO1 CABIN1 CACNA1A CACNA1B CACNA1G CACNA2D3 CACNB3 CACNB4 CACNG3 CACNG4 CACNG5 CAD CADM2 CADM4 CADPS2 CALN1 CAMK4 CAMTA1 CANT1 CAPN15 CAPN8 CAPRIN1 CAPRIN2 CAPZA1 CAPZA2 CARD10 CARD11 CASK CASP10 CASQ2 CASS4 CAST CATIP CATSPERB CBLB CBX1 CBX2 CBX3 CBX8 CCDC102B CCDC137 CCDC148 CCDC15 CCDC171 CCDC3 CCDC39 CCDC40 CCDC57 CCDC6 CCDC61 CCDC7 CCDC77 CCDC85C CCDC88A CCDC91 CCM2L CCNL2 CCNY CCSER1 CCSER2 CCT7 CD36 CD55 CD82 CDC25A CDC34 CDC40 CDC42BPA CDC42BPB CDC42EP1 CDC42EP4 CDCA4 CDH12 CDH13 CDH18 CDH19 CDH2 CDH22 CDK11B CDK14 CDK17 CDK20 CDK5RAP3 CDK8 CDKAL1 CDKL3 CDKN2A CDKN2B CDR2L CEACAM1 CEACAM3 CELF2 CENPQ CEP112 CEP128 CEP164 CEP170 CEP70 CEP76 CEP95 CFAP69 CGNL1 CHCHD3 CHD2 CHD8 CHFR CHIA CHMP2B CHMP4C CHN2 CHODL CHORDC1 CHP1 CHRM3 CHRNA9 CHRNB3 CHST12 CHST8 CHST9 CHSY1 CHURC1-FNTB CIB2 CIB4 CILP CIT CKAP2L CKAP4 CKAP5 CLCN4 CLDN12 CLIC5 CLIC6 CLIP2 CLMN CLMP CLN8 CLNK CLNS1A CLOCK CLPTM1 CLTA CLTC CLVS1 CMIP CNBD1 CNKSR3 CNOT12 CNTLN CNTN1 CNTN3 CNTN5 CNTNAP2 COL11A1 COL12A1 COL14A1 COL18A1 COL1A1 COL22A1 COL4A1 COL4A4 COL5A2 COL6A5 COQ8A COQ8B CORIN CPB1 CPNE4 CPQ CPSF2 CRACDL CREB5 CRHR1 CRIP2 CRNKL1 CRPPA CRTAM CRTC3 CSMD1 CSMD3 CSRP3 CSTF3 CSTL1 CTCF CTDP1 CTNNA2 CTNNA3 CTNNBIP1 CTNND2 CTSB CTTNBP2NL CUEDC1 CUL2 CUL4B CUTC CWC22 CWC27 CYBRD1 CYP2A7 CYP2C19 CYP2F1 CYP39A1 CYTH1 CYTH3 CYYR1 DAB2IP DACH1 DACT3 DAG1 DAPK2 DCAF10 DCAF12 DCAF8L2 DCBLD1 DCC DCDC2 DCLK1 DDHD1 DDX25 DDX3X DEAF1 DENND1A DENND2B DENND3 DENND5B DENND6A DEPDC4 DEPDC5 DEUP1 DHX35 DHX40 DHX58 DHX8 DIAPH2 DIAPH3 DIP2B DIP2C DIS3L2 DISC1 DIXDC1 DKK2 DLC1 DLG2 DLG5 DLGAP1 DLGAP2 DLGAP3 DLGAP4 DMD DMRTA1 DMTF1 DNAAF11 DNAH14 DNAH2 DNAH6 DNAI7 DNAJA1 DNAL1 DNASE1 DNHD1 DOC2B DOCK10 DOCK4 DOCK8 DOK6 DPF3 DPH6 DPP10 DPP3 DPP6 DPPA4 DPY19L4 DPYD DRAM1 DRC11 DSCAM DSCAML1 DST DTNA DTWD1 DTX1 DUS2 DUSP2 DUSP22 DUSP26 DYNC1I1 DYNC2H1 DYRK1A DZANK1 EBF1 EBF3 EDA EDEM2 EFTUD2 EGF EGFR EHBP1 EHD2 EIF2B5 EIF3A EIPR1 ELAPOR2 ELF1 ELF4 ELMO1 ELP4 EML1 EML6 ENDOD1 ENDOV ENOPH1 ENOX2 ENTHD1 ENTPD3 ENTREP2 EPB41L2 EPB41L3 EPC1 EPC2 EPHA3 EPHA7 EPHB4 EPN1 EPN2 EPS8 EPSTI1 ERBB4 ERC1 ERG ERICH1 ERN1 ERP44 ESR2 ESRP1 ESRRG ETV4 ETV5 EVA1C EVI5 EXOC4 EXOSC10 EXT1 EYA4 EYS EZH1 F10 F11R F13A1 F8 FAAP100 FAF1 FAM117A FAM135B FAM171A2 FAM180A FAM20A FAM227B FARP2 FASN FAXC FBF1 FBLIM1 FBLN1 FBN2 FBN3 FBXL17 FBXL20 FBXO25 FBXO36 FBXO43 FBXW11 FCHSD2 FCRL6 FCRLA FDFT1 FER1L6 FGD4 FGF12 FGF13 FGF9 FGGY FHIT FHOD3 FKBP5 FLI1 FLT1 FLVCR2 FMN1 FMN2 FMO1 FN3KRP FOLR1 FOXK2 FOXO3 FOXO6 FOXP1 FOXP2 FRAS1 FREM2 FRMD4A FRMD5 FRMPD1 FRMPD3 FRY FRYL FSIP1 FSTL5 FUT3 FUT8 FUT9 FYB1 GAB1 GAB2 GAB4 GABRB1 GABRB3 GABRG3 GADL1 GALK1 GALNT13 GALNT14 GALNT5 GALNTL6 GATA4 GATA6 GATB GATC GATM GCLC GCSAML GDF15 GDPD1 GFPT2 GGA3 GJA3 GLCCI1 GLI2 GLIS1 GLIS3 GLO1 GLRB GLYAT GMDS GNA13 GNAI3 GNAL GNE GNG12 GNG2 GNG7 GNGT1 GNL2 GOLGA7 GOSR2 GPATCH2 GPC5 GPC6 GPCPD1 GPD1L GPHN GPM6A GPNMB GPR158 GPR37 GPRC5C GRB10 GREB1L GRHL2 GRID1 GRID2 GRID2IP GRIK1 GRIK2 GRIK4 GRIN2D GRIP1 GRK3 GRM5 GRM7 GRM8 GSAP GSG1L GSPT1 GSTM2 GTF3C4 GTPBP10 GYG1 HACD4 HAO2 HAUS2 HAUS6 HCN1 HCN2 HCRTR2 HDAC2 HDAC4 HEATR3 HEATR6 HECTD4 HELLS HELZ HERC2 HEXA HGS HGSNAT HID1 HIF3A HIP1 HIP1R HIPK2 HIVEP3 HJURP HLA-B HLTF HMG20A HMGCR HMGCS1 HMMR HNRNPA1 HNRNPA1L2 HNRNPUL1 HORMAD2 HOXC4 HPSE2 HRH1 HS2ST1 HS3ST3B1 HS3ST4 HSF2BP HSF5 HSP90B1 HSPG2 HSPH1 HTR7 HUNK HYDIN IARS1 ICA1 IDE IFI27 IFIH1 IFT122 IFT38 IFT43 IFT57 IFT74 IFT80 IFTAP IGF2BP1 IGFBP7 IGSF11 IGSF23 IL12RB1 IL15 IL15RA IL1RAPL1 IL1RAPL2 IL23R IL2RB IL34 ILRUN IMMP2L IMPACT ING5 INPP4B INPP5A INPP5B INTS12 INTS2 INTS7 INTU IQCH IQCK IQGAP3 IQUB IRAG1 IREB2 ITCH ITGA4 ITGAV ITGB1 ITGB3 ITGB4 ITGB5 ITGBL1 JADE2 JAK2 JPH1 KANK4 KANSL1 KAT7 KATNAL1 KATNIP KCNA2 KCNAB1 KCNB2 KCND3 KCNG3 KCNH7 KCNH8 KCNJ1 KCNJ16 KCNK10 KCNMA1 KCNMB2 KCNN3 KCNQ4 KCTD16 KCTD8 KDELR3 KDF1 KDM1A KDM4C KDM5A KDM5D KDM6A KHDC1 KHDRBS2 KIAA0753 KIAA0825 KIAA1210 KIAA1217 KIAA1328 KIF11 KIF16B KIF23 KIF24 KIF26B KIF3C KIF4A KIF6 KIFAP3 KIRREL3 KLF5 KLHDC1 KLHL1 KLHL10 KLHL18 KMT2C KMT5B KRAS KRT75 KRTAP4-7 KSR1 KTN1 KYAT3 KYNU L3MBTL4 LAMA3 LAMA5 LAMB4 LAMP1 LARGE1 LCA5 LCK LDAH LDLR LGI2 LHPP LINGO1 LINGO2 LIPC LIPE LIPH LIPI LITAF LLGL2 LMNB2 LMO7 LNPEP LOXHD1 LPL LPO LPP LRBA LRCH1 LRFN5 LRGUK LRMDA LRP1B LRP3 LRP6 LRRC23 LRRC39 LRRC3B LRRC4C LRRK1 LRRTM4 LSAMP LSM11 LSR LSS LTBP2 LTN1 LUC7L2 LUC7L3 LUZP1 LUZP2 LYPD3 LZIC LZTS1 M1AP MAB21L3 MACROD2 MAFG MAG MAGI1 MAGI2 MAGI3 MALRD1 MAML3 MANSC1 MAP1LC3B MAP2K3 MAP2K4 MAP2K5 MAP2K6 MAP3K1 MAP3K10 MAP3K13 MAP3K15 MAP3K2 MAP4K1 MAP4K3 MAPK1 MAPK14 MAPK8IP3 MAPKAPK2 MAPKAPK5 MAPT MAST3 MAST4 MBNL1 MBNL2 MBTD1 MC2R MCF2L MCF2L2 MCTP1 MCU MCUB MDGA2 MECOM MED1 MED15 MED16 MED9 MEGF11 MEIS2 MELK MET METAP1D MGAT4C MGAT5 MGLL MGMT MIB1 MICALL1 MICU1 MID2 MIDEAS MINDY4B MIPEP MIPOL1 MKLN1 MLIP MLLT1 MLLT10 MLLT3 MMP15 MMP16 MNAT1 MON2 MPDZ MPP3 MRAP2 MREG MROH1 MROH7 MROH9 MRPL45 MRPS22 MRPS9 MSH2 MSI2 MTA3 MTAP MTCL1 MTDH MTFMT MTFR1 MTHFD1 MTM1 MTREX MTUS1 MXRA7 MYADM MYBL2 MYL12B MYLK MYO18A MYO1E MYO3A MYO5B MYO9A MYO9B MYOCD MYOM1 MYT1L N4BP2 NAALADL2 NALCN NALF1 NAP1L4 NAPG NARS2 NASP NAV2 NBEA NBR1 NCALD NCEH1 NCMAP NCOA3 NCOR1 NCOR2 NDRG3 NDUFB6 NEB NEBL NECAB1 NECAB3 NECTIN1 NECTIN2 NEFH NEGR1 NEK1 NEK10 NEK7 NELL1 NELL2 NEMF NETO1 NF1 NF2 NFIC NFIX NFYC NHS NHSL1 NIPAL2 NKAIN2 NKD1 NLGN1 NLGN4X NMNAT2 NNMT NOL11 NOMO1 NOS1 NOSTRIN NOTCH2 NOX4 NPAS3 NPSR1 NPTN NPTX2 NR3C2 NR4A1 NR6A1 NREP NRG1 NRG2 NRG3 NRIP1 NRIP2 NRXN1 NRXN2 NRXN3 NSG2 NSUN7 NTM NTNG1 NUBPL NUCB2 NUDCD3 NUDT12 NUDT3 NUMBL NUP160 NUP210L NUP85 NUP98 NWD1 NWD2 NXN NXPE3 NXPH1 NYAP2 NYNRIN OCA2 ODAD2 OIP5 OLFM3 OPA3 OPCML OR2L13 OR52A1 OS9 OSBPL1A OSBPL5 OTOP2 OTOP3 OTUD1 OTUD4 OXR1 P4HB PABPC1 PACRG PACS1 PAG1 PAK1 PAK5 PAK6 PALLD PALM2AKAP2 PAPLN PAQR5 PARD3 PARD3B PARL PARVB PAX5 PAX6 PAXIP1 PC PCBP3 PCDH10 PCDH11X PCDH15 PCDH19 PCDH7 PCDH9 PCED1B PCM1 PCMT1 PCNT PCNX2 PCYT2 PDE4B PDE4D PDE4DIP PDIA5 PDPR PDS5A PDSS2 PDZD2 PDZRN4 PEAK1 PEX1 PEX14 PEX5L PFDN1 PGAP3 PGAP4 PGR PHACTR1 PHACTR3 PHF2 PHF20L1 PHF21A PHF3 PHF6 PHF7 PHKB PHLPP1 PHYHIPL PI16 PIBF1 PIGL PIGX PIK3R3 PIP5K1C PITPNC1 PKD1 PKHD1 PKM PKN1 PKNOX2 PKP2 PLA2G15 PLA2G4A PLA2G4C PLB1 PLCB4 PLCD3 PLCG1 PLCH1 PLCL1 PLCXD3 PLCZ1 PLD3 PLEC PLEKHA2 PLEKHA5 PLEKHA6 PLEKHG4B PLK5 PLPP3 PLPPR4 PLSCR4 PLXDC2 PLXNA2 PLXNA4 PLXNC1 PMEPA1 PMFBP1 PNPLA7 POC1A POC1B POLD3 POLR3G POP4 POT1 POU2AF1 POU2F2 POU6F2 PP2D1 PPARA PPFIA1 PPFIA2 PPIE PPM1D PPM1E PPM1N PPME1 PPP1R13L PPP1R9A PPP2R2D PPP3R1 PPP6R3 PRDM15 PRDM16 PRKCA PRKCE PRKCI PRKD3 PRKG1 PRKN PRPF8 PRPS1 PRPSAP2 PRR15L PRR5L PRRC2A PRRC2B PRRG4 PRTG PSD PSG5 PSIP1 PSMA5 PSMA8 PSMB9 PSMD5 PSMF1 PTBP2 PTBP3 PTDSS2 PTEN PTK2 PTPN1 PTPN13 PTPN14 PTPRB PTPRC PTPRD PTPRG PTPRM PTPRN2 PTPRQ PTPRR PTPRT PTPRZ1 PUF60 PUM2 PUM3 PXDNL QRSL1 QSER1 RAB10 RAB11FIP3 RAB11FIP5 RAB27B RAB2A RAB31 RAB37 RAB3IP RAB40B RAB8B RABGAP1L RAD18 RAD23A RAD51B RAD51C RAD54B RALGAPA2 RALGAPB RALYL RANBP17 RAP1GDS1 RAPGEF2 RARRES1 RASA2 RASGRF1 RASL10B RASSF5 RB1 RBBP5 RBBP8 RBFOX1 RBFOX3 RBL2 RBM23 RBMS3 RECK RECQL5 RELN RETREG1 REV3L RFC2 RFX3 RGL1 RGMA RGS12 RGS3 RGS6 RGS9 RGS9BP RHBDF2 RHBG RHOA RHOD RHPN2 RIC3 RIMS1 RIMS2 RIPK1 RIPK2 RIPOR3 RNF111 RNF139 RNF157 RNF169 RNF170 RNF213 RNF216 RNF220 RNLS ROBO1 ROBO2 ROCK1 ROPN1L ROR1 RPGRIP1L RPH3AL RPL3 RPL37A RPRD1B RPS24 RPTOR RREB1 RSBN1 RSF1 RTCA RTF1 RTN3 RTN4 RUFY1 RWDD4 RYR1 RYR2 RYR3 SAE1 SAGE1 SAMD12 SAMD3 SAMD8 SAMSN1 SAP30BP SAP30L SARM1 SAXO1 SAXO5 SBF2 SBNO1 SBNO2 SBSPON SC5D SCAF1 SCAF11 SCAF4 SCAPER SCARA3 SCGB2B2 SCMH1 SCML4 SCN1A SCUBE1 SDC4 SDCBP2 SDK1 SDK2 SEC14L1 SEC16B SECTM1 SEL1L2 SELENOT SEMA3A SEMA3D SEMA3E SEMA5A SENP7 SERP1 SERPINA1 SERPINA5 SGCZ SGTA SH3BGRL SH3BGRL2 SH3BP5 SH3GL3 SH3PXD2B SH3RF1 SHANK2 SHQ1 SHTN1 SIGLEC7 SIPA1L3 SIRT7 SKAP1 SKIL SLC10A7 SLC12A2 SLC14A2 SLC16A1 SLC16A7 SLC16A8 SLC1A7 SLC20A2 SLC22A14 SLC22A23 SLC22A24 SLC24A3 SLC24A4 SLC25A13 SLC25A19 SLC25A33 SLC25A5 SLC26A5 SLC27A6 SLC35D4 SLC35F1 SLC38A10 SLC38A12 SLC38A4 SLC38A6 SLC39A11 SLC39A13 SLC39A2 SLC43A2 SLC4A10 SLC4A4 SLC67A1 SLC6A12 SLC6A4 SLC8B1 SLC9A8 SLC9A9 SLFN11 SLFN12L SLFN13 SLFNL1 SMAD3 SMAD4 SMARCC1 SMARCD1 SMC6 SMCHD1 SMG5 SMIM14 SMO SMPD3 SMU1 SMURF2 SMYD3 SNAPC3 SNCA SND1 SNED1 SNTG1 SNX1 SNX11 SOCS7 SOD2 SORCS1 SORCS3 SOX13 SOX5 SPACDR SPAG1 SPAG16 SPAG17 SPAG9 SPAST SPATA21 SPATA3 SPATC1 SPECC1 SPECC1L SPEF2 SPIDR SPINT1 SPIRE2 SPOCK1 SPTAN1 SPTB SPTBN1 SPTBN4 SPTLC3 SPTY2D1 SQLE SRBD1 SRCAP SREK1IP1 SRPK1 SSPN ST6GAL2 ST7 ST8SIA2 STAG1 STAT3 STAT5B STEAP1 STEAP2 STIM1 STK10 STK11 STK24 STK3 STON2 STOX2 STPG2 STRADA STRN4 STXBP1 STXBP4 STXBP5 STXBP5L STXBP6 SUGCT SUMF1 SUN1 SUPT3H SUPV3L1 SUSD4 SUSD5 SV2C SYCP2 SYMPK SYN3 SYNDIG1 SYNE1 SYNGR3 SYNJ2 SYT14 SYT16 SYT7 SYT9 TAB1 TACR1 TADA2A TAF1 TAF11 TAFA1 TAFA2 TAL1 TANC2 TANGO2 TAOK1 TAOK3 TBC1D16 TBC1D22A TBCD TBX15 TBXAS1 TCF12 TDRD3 TECPR2 TEK TENM2 TENT2 TENT5A TERB1 TESC TEX14 TEX35 TEX9 TFEC TGFB3 TGFBR2 THADA THAP3 THOC1 THOC2 THOC7 THSD4 THSD7A TIAM2 TJAP1 TLCD4 TLE1 TLE3 TLK2 TLN2 TLR5 TM6SF1 TMC4 TMC5 TMCC3 TMEFF2 TMEM106A TMEM108 TMEM11 TMEM128 TMEM130 TMEM131 TMEM132C TMEM132E TMEM179 TMEM200C TMEM243 TMEM266 TMEM53 TMEM64 TMEM94 TMPRSS11F TMPRSS15 TMTC1 TNC TNFSF10 TNK2 TNPO1 TNPO3 TNRC6C TOM1L2 TOP1 TOP1MT TOP3A TOR1A TP53 TP53BP2 TPGS1 TPM1 TPO TPP1 TPTE TRABD2B TRAF6 TRAPPC3 TRAPPC3L TRAPPC8 TRDN TRHDE TRIM29 TRIM37 TRIM55 TRIM67 TRIOBP TRIP12 TRIT1 TRMT10C TRMT2A TRPT1 TRPV2 TRPV5 TSGA10 TSHZ2 TSLIG3A TSNARE1 TSNAX TSPAN13 TSPAN17 TTBK2 TTC21A TTC28 TTC34 TTC39B TTC39C TTC7B TTLL6 TTLL7 TTN TTPA TTYH3 TUBGCP6 TULP3 TUT4 TWIST2 TXNDC5 TXNIP TYRO3 TYW3 UBASH3B UBE2K UBE2Z UBE3D UBN1 ULK2 UNC13A UNC13B UNC13C UNC45A UNC5C UNK UNKL UPK3B USH2A USP25 USP32 USP34 USP35 USP48 USP54 USP8 USP9X UST UTP18 UTY VAPA VAV1 VAV2 VAV3 VEGFB VMP1 VNN2 VOPP1 VPS13B VPS29 VWC2L WARS2 WASHC5 WDFY1 WDHD1 WDR20 WDR3 WDR45B WDR47 WDR7 WDR70 WDR89 WDTC1 WFIKKN2 WNK1 WNT2B WNT3 WNT5B WRNIP1 WWOX WWTR1 XKR4 XKR7 XPO4 XRCC4 XRCC5 XXYLT1 XYLT1 YAP1 YJU2B YPEL1 YPEL2 YTHDC1 YWHAG ZBBX ZBTB16 ZBTB20 ZBTB38 ZBTB4 ZBTB44 ZBTB8A ZC2HC1A ZC2HC1C ZCCHC7 ZDHHC11 ZDHHC7 ZEB1 ZFAT ZFHX3 ZFP69 ZGRF1 ZKSCAN1 ZKSCAN5 ZMAT4 ZNF134 ZNF225 ZNF248 ZNF273 ZNF28 ZNF318 ZNF335 ZNF350 ZNF365 ZNF385D ZNF407 ZNF423 ZNF474 ZNF507 ZNF536 ZNF618 ZNF652 ZNF675 ZNF696 ZNF705A ZNF724 ZNF727 ZNF768 ZNF793 ZNF804A ZNF804B ZNF827 ZNF829 ZNF91 ZNG1E ZNG1F ZNRF3 ZPLD1 ZRANB3 ZSCAN18 ZWILCH ZYG11A

Column: mmc4.xlsx-Supp_Table_10_PDCL_SV-Unnamed_58
Caption: Supplementary Tables 8 to 14
Genes (1837): A1CF AAGAB ABAT ABCA10 ABCA12 ABCA4 ABCA5 ABCA8 ABCB11 ABCB4 ABCB5 ABCC11 ABCC2 ABLIM3 ACAP2 ACBD4 ACER3 ACOT7 ACOT9 ACOXL ACSBG1 ACSF2 ACTG1 ACTN1 ACTN4 ACYP2 ADAM12 ADAM2 ADAM22 ADAM8 ADAM9 ADAMTS2 ADAMTS20 ADAMTS3 ADAMTSL1 ADARB2 ADCY9 ADGB ADGRB3 ADGRE3 ADGRL2 ADGRL3 ADIPOR1 ADK ADRA1D AEBP2 AFAP1L1 AFF1 AFF2 AFF3 AFG1L AFMID AGBL4 AGFG1 AGMO AGO3 AGPAT1 AGR3 AHNAK2 AKAP13 AKAP6 AKAP9 AKNAD1 AKT3 ALDH1A2 ALDH3A1 ALDH3A2 ALG11 ALK ALKBH5 ALMS1 ALPI AMN1 AMZ2 ANAPC10 ANAPC16 ANGPT4 ANK1 ANK2 ANK3 ANKFN1 ANKH ANKIB1 ANKRD11 ANKRD33B ANKRD36 ANKRD36C ANKRD44 ANKRD66 ANKS1B ANKUB1 ANO3 ANXA4 AOPEP AP1S3 AP2B1 AP2S1 APBA1 APBA2 APCDD1L APCS APH1B APP APPBP2 ARF1 ARF4 ARFGAP3 ARHGAP15 ARHGAP24 ARHGAP26 ARHGAP27 ARHGAP42 ARHGAP6 ARHGDIB ARHGEF11 ARHGEF3 ARHGEF38 ARID1A ARID2 ARID3A ARID4B ARID5B ARIH1 ARK2C ARL13B ARL15 ARL5A ARMH1 ARMH3 ARNT2 ARPP21 ARSG ASAP2 ASB8 ASCC1 ASIC2 ASIC4 ASPSCR1 ASTL ASXL2 ATG10 ATN1 ATP13A4 ATP1A1 ATP1B2 ATP2A2 ATP2B1 ATP2B2 ATP5F1D ATP5MG ATP6V0A1 ATP6V1B2 ATP9A ATP9B ATPAF1 ATR ATRNL1 ATRX ATXN10 ATXN7 AUTS2 AXDND1 AZIN1 B3GLCT B4GALNT2 B4GALNT3 B9D1 BAALC BAG3 BAIAP2 BAIAP2L1 BANK1 BANP BAP1 BARX2 BASP1 BBS4 BBS9 BBX BCAS3 BCAS4 BCL2L2-PABPN1 BICC1 BICD1 BLK BLMH BLTP3A BMP6 BMPR1B BMPR2 BNC2 BNIP3L BORCS5 BRCA1 BRCA2 BRIP1 BRME1 BRPF3 BTBD1 BTBD8 BTBD9 BTRC BUB1 C10orf90 C19orf38 C19orf53 C1RL C2 C22orf23 C2CD3 C5 C5orf34 C7 C8orf34 C9 CA10 CA12 CAAP1 CABIN1 CABLES2 CACNA1A CACNA1B CACNA1D CACNA1G CACNA1I CACNA2D3 CACNB4 CACNG4 CACNG5 CADM2 CADPS2 CALCOCO2 CALD1 CALN1 CAMK4 CAMTA1 CAND1 CAPN15 CAPN8 CAPRIN1 CARD11 CARMIL1 CASK CASP8 CASS4 CATSPERB CBLB CBX1 CBX5 CCAR2 CCDC102B CCDC12 CCDC141 CCDC171 CCDC178 CCDC33 CCDC40 CCDC57 CCDC59 CCDC6 CCDC77 CCNL2 CCNY CCR3 CCSER1 CCSER2 CCT3 CCT7 CD109 CD36 CD47 CD55 CD72 CDC34 CDC42BPA CDC6 CDC73 CDH12 CDH13 CDH18 CDH19 CDH2 CDH22 CDH4 CDK11A CDK14 CDK17 CDK19 CDK8 CDKAL1 CDKL3 CDKN2A CDON CDR2L CEACAM21 CEACAM3 CELF2 CENPF CENPQ CEP112 CEP128 CEP131 CEP170 CEP70 CEP72 CEP76 CEP85 CEP95 CFAP161 CFAP65 CFAP69 CGNL1 CHCHD3 CHD8 CHFR CHMP2B CHN1 CHODL CHP1 CHRNB2 CHRNB3 CHST12 CHST8 CIAO2A CIB2 CIB4 CIT CKAP2L CLASRP CLIC6 CLIP2 CLNK CLNS1A CLOCK CLVS1 CMIP CNBD1 CNIH3 CNTD1 CNTLN CNTN5 CNTNAP2 CNTNAP5 COIL COL14A1 COL18A1 COL22A1 COL24A1 COL4A4 COL5A2 COL6A5 COL8A2 COMMD1 COMMD7 COPZ2 COQ8B COX15 CPB1 CPE CPM CPNE4 CPNE8 CPQ CPT1C CR1L CRACDL CRAT CREB5 CREBBP CRHR1 CRISP3 CRPPA CRTC3 CSE1L CSMD1 CSMD2 CSMD3 CSNK1E CSNK1G1 CSRP3 CSTPP1 CTCF CTNNA2 CTNNA3 CTNNBIP1 CTNND2 CTTNBP2NL CUEDC1 CUL4B CWC22 CWC27 CYP2A7 CYP2C18 CYP2C19 CYP2F1 CYP39A1 CYP3A43 CYTH1 CYTH3 CYYR1 DAB1 DAB2IP DAG1 DAPK2 DCAF12 DCAF8L2 DCBLD1 DCC DCDC1 DCDC2 DCLK1 DCUN1D5 DDHD1 DDX23 DDX3X DEAF1 DEK DENND1A DENND2B DENND2C DENND3 DENND5B DENND6A DEPDC5 DERA DEUP1 DGKB DHTKD1 DHX8 DIAPH2 DIAPH3 DIP2B DIS3L2 DISC1 DIXDC1 DLC1 DLG1 DLG2 DLGAP1 DLGAP2 DLX3 DMD DMTF1 DMXL2 DNAAF11 DNAH14 DNAH17 DNAH2 DNAH3 DNAH7 DNAI1 DNAI4 DNAJB6 DNAJC11 DNAJC7 DNAL1 DNHD1 DNM1L DNM3 DOCK10 DOCK3 DOCK4 DOCK8 DOCK9 DPP6 DPPA4 DPY19L4 DPYD DPYSL2 DRAM1 DRAM2 DRC11 DSCAM DSCAML1 DSG3 DST DTHD1 DTX1 DUS2 DUSP22 DUSP26 DUSP29 DYNC1H1 DYNC2H1 DYRK1A EBF1 EBF3 ECE1 ECT2 EDEM2 EDEM3 EFCAB13 EFCAB14 EGFR EHBP1 EHMT1 EIF2AK2 EIF2S3B EIF4G3 EIPR1 ELAPOR2 ELF1 ELFN1 ELFN2 ELMO1 ELOVL6 ELP4 EMILIN2 ENDOD1 ENOPH1 ENOX2 ENTPD3 EPAS1 EPB41L2 EPB41L3 EPC1 EPCAM EPHA6 EPHB4 EPN1 EPN2 EPS8 EPS8L3 EPSTI1 EPYC ERBB4 ERC1 ERCC1 ERG ERN1 ERP44 ERV3-1 ESCO1 ESR2 ESRP1 ESRRG ETFB ETS1 ETV4 EVI5 EVL EXD1 EXOC4 EXOC6B EXOSC10 EXT1 EYA3 EYA4 EYS EZH1 F10 F11R F13A1 F3 F8 FAF1 FAH FAM117A FAM135B FAM174B FAM177A1 FAM222B FAM227B FAR2 FASN FBF1 FBN3 FBXL17 FBXL20 FBXO21 FBXO42 FBXO8 FBXW11 FCHSD2 FER1L6 FGA FGD5 FGF12 FGFR1 FGGY FHAD1 FHIP1A FHIT FHOD3 FIG4 FIP1L1 FKBP5 FLVCR2 FMN1 FMN2 FMNL1 FMO1 FN3KRP FOCAD FOXJ3 FOXK1 FOXK2 FOXM1 FOXN3 FOXO3 FOXO6 FOXP1 FOXP2 FOXRED1 FRAS1 FRG1 FRMD4A FRMD4B FRMD5 FRMPD1 FRYL FSIP1 FSTL5 FTCDNL1 FUT8 GAA GAB2 GAB4 GABRB1 GABRB2 GABRB3 GABRG3 GALK1 GALNT12 GALNT13 GALNT14 GALNT17 GALNT5 GALNTL6 GATA4 GATA6 GCK GCLC GCNT3 GCSAML GDAP2 GDE1 GDF15 GDPD1 GFPT2 GFRAL GGA1 GIPC3 GLCCI1 GLI2 GLIPR2 GLIS1 GLIS3 GLRA3 GLYAT GMDS GNA13 GNAL GNAQ GNG2 GNG7 GNGT1 GOLGA8A GON4L GOSR2 GPATCH2 GPATCH8 GPBP1 GPC5 GPC6 GPCPD1 GPHN GPM6A GPNMB GPR158 GPR39 GPRC5C GPRC6A GRB10 GRB14 GRB2 GREB1L GREM2 GRID1 GRID2 GRIK1 GRIK2 GRIK4 GRIN2A GRIN2D GRIP1 GRK2 GRK4 GRM5 GRM7 GRM8 GSAP GSDMD GSPT1 GSTM4 GTF2F2 GTF3C4 GTPBP10 GUCA1A GUCY1B1 GYG1 HAO2 HAUS6 HBEGF HBS1L HCK HCN1 HCN2 HCRTR2 HDAC4 HDAC5 HEATR6 HECTD4 HECW2 HELLS HELZ HGS HIKESHI HIP1 HIPK3 HIVEP3 HLF HLTF HMG20A HMGCLL1 HMGCR HMMR HNRNPUL1 HOXD11 HOXD3 HPCAL4 HPSE2 HRH1 HS2ST1 HS3ST3B1 HS3ST5 HSD17B1 HSF2BP HSF5 HYDIN IARS1 ICA1 IDE IFT38 IFT57 IFT74 IFT80 IGSF11 IKZF2 IL15 IL1RAPL1 IL1RAPL2 IL23R IL2RB IL34 IL36B IL36R IL7 ILDR2 ILRUN IMMP2L IMPACT INAVA ING5 INO80 INO80D INPP4B INPP5A INPP5B INTS7 INTU IPO11 IQCH IQCK IQSEC1 IQUB IRAK1BP1 IREB2 IRF4 ITCH ITFG1 ITGA3 ITGA8 ITGB3 ITGB5 ITGB8 JAZF1 JMJD1C JMJD6 JPH1 KALRN KANK4 KANSL1 KAT7 KATNAL1 KAZN KCNA2 KCNAB1 KCNB2 KCND3 KCNH5 KCNH8 KCNIP4 KCNJ16 KCNJ6 KCNMA1 KCNN3 KCNS3 KCNU1 KCTD16 KCTD20 KCTD8 KDELR3 KDM1A KDM4C KDM5A KDM6A KHDC1 KHDRBS2 KIAA0319L KIAA0753 KIAA0825 KIAA1191 KIAA1217 KIAA2012 KIF11 KIF16B KIF1B KIF21B KIF24 KIF26B KIF3C KIF4A KIF6 KIFAP3 KIRREL3 KL KLF5 KLHL1 KMT2C KPNA1 KRIT1 KRT4 KRT84 KTN1 KYAT3 KYNU L3MBTL4 LAD1 LAMA3 LAMB4 LAMC1 LAMP1 LARP1B LDAH LDHC LDLRAD3 LGI2 LGR4 LGR5 LHFPL3 LIN52 LINGO1 LINGO2 LIPC LIPH LIPI LITAF LMBR1 LMNB2 LMO7 LNPEP LPO LPP LRBA LRCH1 LRCH3 LRFN2 LRIG2 LRMDA LRP1B LRP6 LRRC23 LRRC3B LRRC4C LRRC9 LRRFIP2 LRRTM4 LSAMP LSM11 LSM12 LSS LTBP2 LTBP3 LUC7L2 LUC7L3 LUZP2 LYN LZTS1 M1AP MAB21L3 MACC1 MACF1 MACROD2 MACROH2A1 MAD1L1 MAG MAGI1 MAGI2 MAGI3 MALRD1 MAML2 MAML3 MANSC1 MAP1LC3B MAP2K4 MAP2K6 MAP3K1 MAP3K10 MAP3K11 MAP3K13 MAP3K15 MAP3K2 MAP3K21 MAP3K7CL MAP4K1 MAPK8IP3 MAPKAPK2 MAPT MARCHF1 MARK2 MAST4 MATN1 MBNL1 MBNL2 MBOAT1 MBTD1 MCF2L MCM10 MCTP1 MCUB MDGA2 ME2 MECOM MED13 MED16 MED24 MEIS2 MELK MEP1A MET METAP1D METTL15 METTL9 MEX3C MGAT4C MGAT5 MGAT5B MGLL MGMT MIB1 MID1 MID2 MIDEAS MINDY4B MIPOL1 MKLN1 MLIP MLLT1 MLLT10 MLLT3 MMP16 MMP20 MNAT1 MON2 MORC1 MOV10 MPP3 MREG MROH1 MROH7 MROH9 MRPL58 MRPS23 MRPS6 MRPS7 MRPS9 MSI2 MSRA MSRB3 MTA3 MTAP MTCL1 MTDH MTMR3 MTPN MTUS1 MTX1 MUC17 MUC22 MUSK MYBL2 MYCL MYH13 MYL12B MYLK MYLK4 MYO18A MYO1A MYO1D MYO1E MYO3A MYO9A MYOCD MYRFL MYT1L N4BP2 NAALADL2 NALCN NALF1 NAP1L4 NAPG NARF NARS2 NASP NAV2 NBEA NBR1 NCALD NCAM2 NCAPG NCAPG2 NCOA2 NEB NEBL NECAB1 NECAP1 NECTIN1 NEGR1 NEK1 NEK3 NEK7 NELL2 NEMF NEO1 NETO1 NF1 NF2 NFASC NFIB NFIC NFIX NFRKB NFYC NHEJ1 NHS NHSL1 NINJ2 NKAIN2 NKAIN3 NLGN1 NNMT NNT NOL11 NOL4 NOMO1 NOS2 NOTCH2 NOX4 NPC1 NPEPPS NPHP4 NPIPB2 NPTX2 NR1H4 NR2C1 NR2F1 NR6A1 NREP NRG1 NRG2 NRG3 NRG4 NRIP1 NRXN1 NRXN2 NRXN3 NSF NSUN7 NTM NTNG1 NUBPL NUCB2 NUDT4 NUMBL NUP210L NUP98 NWD1 NXN NXPH1 NXPH2 OCA2 ODAD2 OLFM3 OMA1 OPA3 OR2L13 OR4M2B OR52A1 OR5M11 OS9 OSBPL1A OSBPL5 OXR1 P3H1 P3H4 PABPC1 PAG1 PAK1 PAK5 PALLD PALMD PAM PAQR5 PARD3B PARL PARP6 PARVA PATE1 PATJ PATL1 PAX5 PBRM1 PC PCBP3 PCDH10 PCDH15 PCDH19 PCDH7 PCNT PCSK5 PCTP PDE11A PDE4B PDE4D PDE4DIP PDHX PDIA5 PDK2 PDS5A PDS5B PDSS1 PDSS2 PDXK PDZD2 PEAK1 PEG10 PGAP4 PGLS PGS1 PHACTR1 PHACTR3 PHF2 PHF20L1 PHF21A PHF24 PHF6 PHLPP1 PI16 PIGL PIGX PIK3CB PIK3R3 PIKFYVE PIR PITPNC1 PITPNM2 PKHD1 PLA2G4A PLA2G4C PLCB1 PLCB4 PLCG1 PLCL1 PLCZ1 PLD1 PLEC PLEKHA5 PLEKHA6 PLEKHG3 PLEKHG4B PLEKHM3 PLK5 PLPPR4 PLXNA4 PLXNB2 PLXNC1 PM20D1 PMEL PMEPA1 PMFBP1 PNO1 PNPLA7 POC1A POC1B POLD3 POLQ POLR2A POLR3A POLR3C POLR3G PON1 PON2 POU2AF1 POU5F1B PP2D1 PPARA PPFIA1 PPFIA2 PPL PPM1B PPM1D PPM1E PPP1R12B PPP1R13L PPP1R1B PPP1R21 PPP4R4 PPP6R2 PPP6R3 PRDM15 PRDM16 PRKCA PRKCI PRKD3 PRKG1 PRKN PRPF8 PRPSAP2 PRR14L PRTN3 PSD3 PSEN1 PSG3 PSIP1 PSMD5 PSMF1 PSTPIP1 PSTPIP2 PTBP2 PTEN PTGES3 PTK2 PTK2B PTN PTPN1 PTPN14 PTPN9 PTPRB PTPRC PTPRD PTPRG PTPRM PTPRN2 PTPRQ PTPRZ1 PUM1 PUM2 PUM3 PWWP2B PXDNL PXT1 QSER1 QTMAN RAB10 RAB11FIP3 RAB11FIP5 RAB26 RAB27B RAB2A RAB37 RAB3IP RAB40B RAB4B RAB5A RAB6A RAB8B RABGAP1L RAD18 RAD51B RAD51C RAD54B RAD54L RAI1 RAI14 RALGAPB RALYL RAMP3 RANBP17 RAP1GDS1 RAPGEF2 RARRES1 RASA2 RASGEF1C RASGRP3 RB1 RBBP5 RBBP8 RBCK1 RBFOX1 RBFOX3 RBKS RBM23 RBM46 RBMS3 RDH8 REC114 RECK RELN RERE RETREG1 RETREG3 REV3L REXO1 RFC2 RFX3 RGMA RGPD2 RGS10 RGS12 RGS3 RGS6 RGS9 RHBDF2 RHOA RHOD RHPN2 RIC1 RIC3 RIMS1 RIMS2 RIPK1 RIT2 RNF139 RNF169 RNF170 RNF19A RNF213 RNF216 RNF220 RNF38 RNF4 RNF43 RNLS ROBO1 ROBO2 ROCK1 ROPN1L ROR1 RPGRIP1 RPL37A RPN1 RPRD1A RPS24 RPS6KA6 RPS6KB1 RPTOR RREB1 RSBN1 RTCA RTN3 RTN4IP1 RUFY1 RUNX1 RXFP3 RYR1 RYR2 S100PBP SAA2 SAAL1 SACK1A SACK1B SAE1 SAGE1 SAMD12 SAMD13 SAMD3 SAMD8 SAMSN1 SAP30L SAXO1 SBF2 SBNO1 SC5D SCAF4 SCAPER SCARF1 SCMH1 SCML4 SCN1A SCPEP1 SCYL2 SDC4 SDCBP2 SDF4 SDK1 SDK2 SEC14L1 SEC14L3 SEC16B SEC24A SELENOS SEMA3A SEMA3D SEMA3E SEMA5A SEPTIN10 SEPTIN12 SEPTIN4 SEPTIN9 SERPINA1 SF3A1 SFXN5 SGCD SGCZ SGO2 SGPP1 SGTA SH3BGRL SH3GL3 SH3PXD2A SH3RF1 SH3RF2 SHANK2 SHB SHC3 SHTN1 SIPA1L3 SIRPA SIX3 SKAP1 SKIL SLC10A6 SLC10A7 SLC12A2 SLC14A2 SLC16A1 SLC16A7 SLC16A8 SLC20A2 SLC22A14 SLC23A1 SLC24A2 SLC24A3 SLC24A4 SLC25A13 SLC25A33 SLC26A8 SLC2A13 SLC30A7 SLC35A1 SLC35D4 SLC35F1 SLC37A3 SLC39A11 SLC39A13 SLC39A4 SLC44A3 SLC44A5 SLC45A4 SLC4A10 SLC4A4 SLC4A7 SLC68A1 SLC6A12 SLC6A6 SLC8A1 SLC8B1 SLC9A9 SLCO1B1 SLCO2B1 SLFN12L SLFNL1 SMAD3 SMAD4 SMAP2 SMARCA4 SMARCAD1 SMARCC1 SMC6 SMCHD1 SMG5 SMG7 SMIM20 SMIM21 SMU1 SMYD3 SNAP23 SNAPC3 SND1 SNED1 SNF8 SNRPA1 SNTB2 SNX11 SNX14 SNX29 SNX31 SORCS1 SOS2 SOX13 SOX5 SP100 SP6 SPAG16 SPAG17 SPAG9 SPAST SPATA3 SPATA31F3 SPATC1 SPCS1 SPECC1 SPECC1L SPEF2 SPEN SPG21 SPIDR SPINK13 SPINT2 SPMAP2L SPMIP8 SPOCK1 SPSB1 SPTAN1 SPTB SPTBN1 SPTBN4 SQLE SRBD1 SRPK1 SRRM1 SS18 SSPN ST6GAL2 ST7 ST7L STAG1 STAG3 STAT4 STAT5B STEAP1B STEAP2 STIM1 STK10 STK3 STK40 STMN1 STON2 STOX2 STPG2 STXBP4 STXBP5 STXBP5L STXBP6 SUCLA2 SUCLG2 SUGCT SUMF1 SUN1 SUN3 SUPT3H SUSD5 SYCP2L SYN3 SYNE1 SYNGR3 SYNJ2 SYS1 SYT12 SYT14 SYT16 SYT7 SYT9 TAB1 TACR1 TAF11 TAFA1 TAFA2 TANC2 TANGO2 TANGO6 TAOK1 TAOK3 TBC1D16 TBC1D22A TBC1D2B TBCA TBL1XR1 TBX15 TBX19 TBXAS1 TCF12 TCF7L1 TCF7L2 TDRD3 TDRP TECPR2 TEF TEK TEKT2 TENM2 TEP1 TERB1 TESC TEX14 TEX2 TEX35 TEX9 TFEC TGFBR2 TGIF1 THADA THAP6 THOC2 THSD4 THSD7A TIA1 TIAM2 TJAP1 TJP3 TLE1 TLE3 TLK2 TLN2 TM4SF4 TM6SF1 TMC4 TMC7 TMCC1 TMCC3 TMEFF2 TMEM106A TMEM131 TMEM132C TMEM135 TMEM167A TMEM200C TMEM232 TMEM260 TMEM64 TMEM94 TMPRSS11F TMPRSS15 TMPRSS2 TMTC1 TNIP3 TNPO1 TNPO3 TNR TOP1 TOP1MT TOP3A TOR1A TP53BP2 TPGS2 TPM2 TPO TRAF6 TRAK1 TRAP1 TRAPPC12 TRAPPC3 TRAPPC3L TRDN TRHDE TRIM2 TRIM29 TRIM36 TRIML2 TRIOBP TRIP12 TRIT1 TRMT10C TRMT2A TRPC5 TRPV2 TRPV5 TSHZ2 TSLIG3A TSNARE1 TSPAN13 TSPAN2 TSPAN9 TSPOAP1 TTBK2 TTC28 TTC32 TTC34 TTC39B TTC39C TTC7B TTLL5 TTLL6 TTPA TTYH2 TTYH3 TULP3 TWIST2 TXNDC5 TYRO3 UBAP2L UBE2K UBE2Z UBE3D UBE4B ULK2 UNC13B UNC45A UNC5C UNK UNKL UPK3B USH2A USP13 USP14 USP25 USP32 USP34 USP54 USP8 UTP18 UTP4 UTY VAPA VAT1 VAV2 VAV3 VEGFB VEGFC VOPP1 VPS13B VPS13D VPS26C VPS29 VPS51 VTCN1 VWF WARS2 WDFY1 WDFY2 WDHD1 WDR20 WDR45B WDR47 WDR7 WDR70 WDTC1 WFIKKN2 WIPF3 WNK1 WNK4 WNT2B WNT5B WRNIP1 WWC2 WWOX WWTR1 XKR4 XPO4 XPR1 XRRA1 XXYLT1 XYLB YAP1 YPEL1 YPEL2 YTHDC1 YWHAG YWHAZ ZBBX ZBED4 ZBTB20 ZBTB21 ZBTB38 ZBTB44 ZBTB8A ZC3H15 ZCCHC7 ZDHHC11 ZDHHC7 ZEB1 ZFAT ZFHX3 ZFP69 ZKSCAN5 ZMAT4 ZMYND11 ZNF107 ZNF225 ZNF257 ZNF273 ZNF28 ZNF280C ZNF318 ZNF365 ZNF382 ZNF385C ZNF385D ZNF407 ZNF438 ZNF44 ZNF474 ZNF493 ZNF521 ZNF527 ZNF529 ZNF536 ZNF565 ZNF567 ZNF568 ZNF618 ZNF681 ZNF736 ZNF793 ZNF804A ZNF804B ZNF814 ZNF827 ZNF91 ZNRF3 ZPLD1 ZRANB3 ZSCAN18 ZSWIM5 ZWILCH ZYG11A
